Gene lists read by software from the paper's tables and supplementary files (Rummagene). Names were converted to human gene symbols, whatever the organism studied; row order is not kept.

Genes (5): ENG FOS HTRA1 INHBA TGFBI
Column: v1.xml-Table_1-Gene_Symbol

Paper: PMC5142835
